Paper: PMC5311252
Source: Rummagene, which extracts columns of genes from supplementary tables. Genes are given as human symbols even where the study used another organism, and not in the table's order.

Column: onc2016242x1.xlsx-Supplementary_table_4-Unnamed_0
Caption: Click here for additional data file
Genes (524): ABHD2, ACADVL, ADAM12, ADAM19, ADAM9, ADORA2B, AGBL2, AHRR, AKAP11, AKT3, AKTIP, ALDH3A2, ALDH9A1, ALG9, AMOTL1, AMPD2, ANK2, ANKRD44, ANKRD52, ANKRD54, AP2B1, APH1B, APOL1, APP, ARFGEF3, ARHGAP24, ARHGAP30, ARHGEF10, ARHGEF17, ARID4A, ARID4B, ARID5B, ARL13B, ARL4C, ARMH3, ASAH1, ASB1, ASH1L, ATAD2, ATF7IP2, ATL3, ATM, ATP6V1B2, ATP6V1D, ATP8B1, ATRN, ATXN1, B3GNT5, B4GALT6, BAHD1, BARX2, BCL2, BCL2L2, BCL6, BDKRB2, BICD2, BLVRA, BMPR2, BNC2, BNIP3L, BRMS1L, BTBD7, BTN3A2, C2CD2, C6orf120, C6orf89, CACNG4, CALCOCO2, CAMKK2, CAPRIN1, CAPRIN2, CASP8, CAVIN1, CC2D1A, CCDC25, CCNY, CD109, CD44, CD47, CDCA7, CDKN1A, CEP250, CERK, CFL2, CFLAR, CHAF1A, CHD9, CHM, CHST3, CHST6, CLCC1, CLCN4, CLIP4, CLOCK, CMBL, CMPK1, CMTM4, CNN1, CNOT6, COG5, CPOX, CREB3L2, CRIM1, CROT, CRTC2, CRYL1, CUL1, CXorf38, CYB5D2, CYB5R4, CYBRD1, CYP27C1, CYP2U1, CYP4V2, DAPK2, DAZAP2, DCBLD2, DCLRE1B, DDHD1, DHX40, DIP2A, DOP1B, DPP8, DPYSL2, DUSP18, DYNC1LI2, DYNLT3, DYRK4, EEF2K, EEIG2, EGFR, EGLN3, ENDOD1, EPAS1, EPHA2, EPHA5, EPS8, ERAP1, ERAP2, ERBB3, ERBIN, EZH1, F2R, F2RL2, FAABTP, FAHD1, FAM50B, FBH1, FBLN1, FBXL4, FBXO21, FBXO27, FBXW11, FKBP14, FMNL3, FNBP1, FNDC3A, FOXJ2, FOXK2, FOXO3, FPGT, FRMD4A, FYCO1, FZD6, GABPB2, GALC, GALNT6, GAN, GATAD2B, GBF1, GDPD1, GLB1L, GLCE, GLIS3, GLTP, GNB5, GNG12, GNPDA2, GNPTAB, GNS, GOLGA1, GOLM2, GPD1L, GPR137C, GPR161, GSTM3, HABP4, HACD3, HARS1, HEG1, HFE, HIF1AN, HIP1, HIPK3, HMGB3, HP1BP3, HPS5, HS2ST1, IDS, IFNAR1, IFNAR2, IGHMBP2, IL17RD, IL1R1, IL6R, INPP5F, IPO8, IRAK2, IRF2, ITFG1, ITGB3, ITIH5, ITPR2, JAK1, JOSD1, JRKL, KCTD18, KCTD20, KIAA1549, KIF3A, KIF3C, KIT, KLF13, KLHL27, KLHL8, KPNA2, KREMEN1, LAMA3, LAMC1, LAMP2, LAPTM4A, LATS2, LONP2, LONRF2, LPCAT2, LPGAT1, LTBP2, LYRM7, LYST, MAGI3, MAMLD1, MANEA, MAP3K11, MAP3K12, MAP3K5, MAP3K9, MAPK1, MAPK9, MAPRE3, MARCHF5, MAT2B, MBD2, MBOAT2, MBP, MCOLN2, MEGF9, MFAP5, MIB1, MIGA1, MINK1, MKRN1, MLLT6, MON2, MRPL24, MSRB3, MTCH2, MTF1, MTMR3, MTUS1, MYO1D, MYO5A, NANOS1, NAPEPLD, NBEA, NCAPD2, NCOA3, NCOA7, NDN, NDUFC2, NEDD4, NEO1, NFIB, NFX1, NFYA, NHLRC3, NIBAN1, NIN, NIPA1, NKIRAS1, NPAS2, NPC2, NPTXR, NR2C2, NTN4, NUAK1, OCRL, ODF2, OLFML2A, OPA3, OSTM1, P4HA3, PAF1, PAG1, PAK2, PALS1, PANX1, PAPPA, PAQR5, PBK, PBX3, PDCD4, PDE8A, PDIK1L, PDLIM5, PECR, PFKP, PFN2, PHACTR4, PIGM, PIK3CA, PIK3IP1, PIK3R2, PIP4K2A, PKD2, PKNOX1, PLAGL2, PLXNA1, PNPLA3, POLH, POLK, PPARA, PPM1L, PPP3CA, PRDM10, PRDM4, PRDM8, PRICKLE2, PRMT6, PROSER3, PRRT2, PRSS23, PSD3, PTDSS1, PTEN, PTK2, PTPN21, PTPN3, PTPRE, PURB, PXMP4, RAB11A, RAB11FIP5, RAB22A, RAB29, RAB3B, RAB5B, RAB7A, RABGAP1, RAPGEF2, RAPGEFL1, RASGEF1A, RASSF2, RBL1, RBL2, REEP3, REEP5, RELL1, RETREG2, RGL1, RHBDL3, RHOV, RNASEL, RND3, RNF125, RNF128, RNF216, RNF38, RNF6, ROCK2, RPL13A, RPS6KA3, RSF1, RTL10, SACS, SAR1B, SASH1, SBF1, SCD5, SDHAF3, SEC23A, SEL1L, SEMA3C, SERTAD2, SETD7, SGSM1, SH3BP5, SHCBP1, SIPA1L3, SLAIN2, SLC31A2, SLC35E1, SLC35F5, SLC40A1, SLC46A3, SLC5A3, SLK, SMAD2, SNAPIN, SNRK, SNTB2, SNX30, SNX9, SOBP, SOCS5, SPECC1, SPOPL, SPTLC2, SRPRB, SS18L1, SSH2, SSX2IP, ST3GAL5, STAC, STC1, STK40, STXBP1, SUMF1, SYAP1, SYDE1, SYNJ2, SYNPO2, TANC1, TANC2, TAPT1, TBC1D17, TBC1D2, TBC1D20, TBC1D8B, TBL1X, TCF7, TEC, TET3, TGFBR2, TGOLN2, THAP2, TIAM1, TIGAR, TIMM17A, TIMP2, TIMP3, TLCD3A, TMEM123, TMEM156, TMEM168, TMEM267, TMEM50B, TMEM64, TMEM86A, TMTC2, TMUB2, TNFAIP1, TNFRSF10B, TNFRSF10D, TNRC6A, TRAM2, TRIM58, TRIR, TRPS1, TSC1, TSEN34, TSG101, TSHZ3, TUBGCP4, TUSC2, TXLNA, UBE2B, UBE2Q2, UBTD2, UEVLD, ULK1, ULK3, USP46, USP47, UST, VLDLR, VPS26A, VPS35, VTI1A, VWA1, WDCP, WDFY2, WDR17, WDR19, WDR26, WDR37, WFS1, WIPF2, WNK3, WSB2, XPNPEP3, YOD1, YPEL1, YPEL2, ZBTB4, ZBTB41, ZBTB47, ZBTB5, ZBTB7A, ZDHHC23, ZFP1, ZFP14, ZFP30, ZFYVE21, ZHX3, ZKSCAN1, ZMAT3, ZMYND11, ZNF148, ZNF25, ZNF292, ZNF385A, ZNF629, ZNF793, ZNRF3

Column: onc2016242x1.xlsx-Supplementary_table_5-Target_mRNA
Caption: Click here for additional data file
Genes (7): CDKN1A, LATS2, PTEN, RB1, RBL2, TGFBR2, ZBTB7A

Column: onc2016242x1.xlsx-Supplementary_table_6-Gene_Symbol
Caption: Click here for additional data file
Genes (266): AKAP13, AOC3, ARHGEF39, ASF1B, ASPM, ATAD5, AUNIP, AURKA, AURKB, BIRC5, BRCA1, BRIP1, BUB1, BUB1B, BYSL, C1QTNF7, C21orf58, C5orf34, CCDC150, CCDC170, CCDC18, CCNA2, CCNB1, CCNB2, CCNF, CCR6, CD1C, CD1E, CD59, CDC20, CDC25A, CDC25C, CDC45, CDC6, CDC7, CDCA2, CDCA3, CDCA5, CDCA8, CDK1, CDK2, CDT1, CENPA, CENPE, CENPK, CENPL, CENPM, CENPO, CENPQ, CENPU, CENPW, CHAF1A, CHAF1B, CHEK1, CHEK2, CHTF18, CIP2A, CKS1B, CLSPN, CPQ, CPSF4, CREBL2, CTPS1, CTSO, CYBRD1, DBF4, DBF4B, DDX55, DEPDC1, DLGAP5, DNA2, DNMT3A, DNMT3B, DONSON, DPH7, DSCC1, DSN1, DTL, DTYMK, E2F1, E2F2, E2F8, EME1, ENTREP3, ERCC6L, ERG, ESPL1, EXO1, EZH2, FANCA, FANCB, FANCD2, FANCG, FANCI, FASTKD4, FCER1A, FCHO2, FEN1, FIRRM, FOXF2, FOXM1, GAPT, GINS1, GINS2, GINS3, GINS4, GMNN, GPC2, GTF2H4, GTPBP3, GTSE1, H2AZ1, H3C2, HASPIN, HELLS, HJURP, INCENP, IQGAP3, ITM2B, KAT2A, KCNMB1, KIF14, KIF15, KIF18B, KIF20A, KIF23, KIF24, KIF2C, KIF4A, KIFC1, KNSTRN, KPNA2, LAMA2, LTBP2, MAD2L1, MCM10, MCM2, MCM3, MCM4, MCM6, MCM7, MDC1, MELK, MEST, METTL3, MIS18A, MSH2, MTBP, MTFR2, MYBL2, MYO19, NASP, NCAPG, NCAPG2, NCAPH, NDC80, NEIL3, NEK2, NSD2, NTRK3, NUF2, NUP85, NUSAP1, OIP5, ORC1, ORC6, PAK1IP1, PARP2, PARPBP, PBK, PCLAF, PGAM5, PIF1, PIMREG, PKMYT1, PLK1, PLK4, PMP22, POC1A, PODN, POLE, POLE2, POLQ, PPIL1, PPP2R3B, PRC1, PRICKLE2, PSMC3IP, PSPH, PSRC1, RAB27A, RAD51, RAD51AP1, RAD54B, RAD54L, RAI2, RANBP1, RBM28, RECQL4, RFC2, RFC4, RFC5, RMI2, RNASEH2A, RPP40, RRM2, RUMY2, RUMY4, RUVBL1, SAPCD2, SARAF, SASS6, SEC61A2, SGO1, SGO2, SKA1, SKA3, SKP2, SLC16A7, SLC5A6, SNRPA1, SPAG5, SPC24, SPC25, SPDL1, SRRT, STIL, SUV39H2, TACC3, TEDC2, TEFM, TGFBR2, THOC1, TICRR, TIMCC, TIMELESS, TIMM44, TLR5, TOMM40, TONSL, TOP2A, TPK1, TPX2, TRAIP, TRIP13, TROAP, TTK, TUBB, TUBG1, TXNIP, TYMS, UBE2C, UBE2S, UBE2T, VRK1, WDR62, WSCD2, XPO5, XRCC2, XRCC3, ZBTB12, ZC3HC1, ZGRF1, ZNF695, ZNF74, ZWINT

Column: onc2016242x1.xlsx-Supplementary_table_7-Gene_Symbol
Caption: Click here for additional data file
Genes (194): ABHD2, ADAM9, ADORA2B, AKAP11, AKTIP, ALDH9A1, ANK2, ANKRD44, APH1B, ARHGAP24, ARHGAP30, ARHGEF17, ARID4A, ARID4B, ARID5B, ARMH3, ASAH1, ATP6V1B2, ATP6V1D, ATXN1, BLVRA, BMPR2, BNC2, BNIP3L, BTN3A2, CALCOCO2, CASP8, CAVIN1, CD44, CD47, CDKN1A, CFLAR, CHD9, CHST3, CLIP4, CMPK1, CNN1, CRIM1, CROT, CRYL1, CYB5D2, CYBRD1, CYP2U1, CYP4V2, DAZAP2, DPYSL2, DUSP18, DYNC1LI2, ENDOD1, EPAS1, EPS8, ERAP1, ERBIN, F2R, FAABTP, FBLN1, FBXW11, FMNL3, FNDC3A, FOXJ2, FOXO3, FYCO1, GALC, GBF1, GLIS3, GLTP, GNG12, GNPTAB, GNS, GOLM2, GPD1L, HEG1, HFE, HIP1, HIPK3, IDS, IFNAR1, IFNAR2, IL1R1, IL6R, IRAK2, IRF2, ITFG1, ITGB3, ITIH5, ITPR2, JAK1, KCTD18, KLF13, LAMP2, LAPTM4A, LATS2, LONP2, LPCAT2, LTBP2, LYST, MAGI3, MAMLD1, MANEA, MAP3K5, MAPK9, MAPRE3, MAT2B, MBP, MEGF9, MSRB3, MTUS1, MYO1D, MYO5A, NDN, NEO1, NFIB, NIBAN1, NKIRAS1, NPAS2, NPC2, NPTXR, NTN4, NUAK1, OSTM1, PAG1, PALS1, PAPPA, PAQR5, PDLIM5, PIK3IP1, PKD2, POLK, PPP3CA, PRICKLE2, PRSS23, PSD3, PTEN, PTPN21, PTPRE, PXMP4, RAB11FIP5, RAB5B, RAPGEF2, RASSF2, RBL2, REEP3, REEP5, RGL1, RNASEL, RNF125, RNF128, RNF6, RPS6KA3, SAR1B, SEL1L, SEMA3C, SETD7, SH3BP5, SLAIN2, SLC31A2, SLC35E1, SLC40A1, SLC46A3, SNRK, SNTB2, SNX30, SNX9, SOCS5, SPTLC2, ST3GAL5, STAC, SUMF1, SYDE1, SYNPO2, TANC2, TAPT1, TBC1D8B, TGFBR2, TGOLN2, THAP2, TIMP2, TIMP3, TMEM50B, TMEM86A, TNFRSF10B, TSHZ3, UBE2B, UBTD2, UEVLD, UST, WFS1, YPEL2, ZBTB4, ZBTB47, ZBTB7A, ZMAT3, ZMYND11, ZNF25
